Paper: PMC7522278
Source: Rummagene, which extracts columns of genes from supplementary tables. Genes are given as human symbols even where the study used another organism, and not in the table's order.

Column: 41389_2020_271_MOESM2_ESM.xlsx-N-DHPS-Gene
Caption: As shown in Fig. **1**  Supplementary Table 1
Genes (142): EEF2, PSMB6, PHGDH, RNH1, PRSS1, FKBP3, EDF1, CDK1, PSMB5, CCT4, TNFRSF11A, IRS4, DHPS, TRIM56, PSMA2, ZNF548, RPS16, GFAP, GNA11, SLC25A5, PSMD3, LMNA, DTL, TMC2, ATRIP, PSMD14, PSMB3, PSMA6, ATP1A1, PSMD2, BAG6, PSMA1, ATP5F1A, PYCR1, DRG2, RAN, ZSCAN21, ATP5F1C, PCCA, GAPDH, TCP1, MANF, RACK1, C1QBP, PRDX1, CBS, HSPA1A, POLH, KRT9, ALB, PSMC2, MMP8, PSMD7, CYCS, TUBB4B, CCT7, ACACA, XPO5, LIN7C, PSMB4, PSMA7, HSPA9, PCNA, ASPSCR1, RPL38, EEF2KMT, AP2S1, EIF5A, MYO5C, PSMD6, KRT6B, HTRA4, KRT5, PFKP, HSPA5, CPVL, PSMC5, EEF1A1, H2AZ1, TRPM1, PLCXD2, CCT2, HSP90AB1, KRT10, PPP4C, MAPK3, KRT1, INSL4, VCP, PSMC6, SLC25A3, PSMD8, PSMC4, PSMC1, TRAF4, H2BC12, RPS20, SLC25A10, SLC25A13, SLC25A18, HSPD1, DDB1, KRT13, RPS18, AMDHD2, PSMD11, FN3K, PSMA5, RPS3, ACTB, GOLGB1, AADAT, PSMD13, UBC, HSPA8, NPM1, TUFM, TMPRSS7, ZFYVE26, ARV1, SLC25A6, ACTC1, H4C1, PSMB1, DDX46, KRT2, PC, HNRNPCL2, RPL11, PSMD1, CFL1, C5orf34, TUBB, TUBA1C, ALDH1A2, CAD, MAPK1, POPDC1, PSMC3, HERC2, PSMA3, HSP90AA1

Column: 41389_2020_271_MOESM2_ESM.xlsx-C-DHPS-Gene
Caption: As shown in Fig. **1**  Supplementary Table 1
Genes (189): MYO5C, PCBP2, CYCS, TUBA1C, CFL1, TRMT2A, CCT2, PLCB2, PRSS1, PCCB, S100A9, SELENOH, NCKAP5L, HNRNPCL2, FMR1, IDH2, CFAP46, ATP5F1C, YARS2, PPIP5K1, NEXMIF, ARHGEF11, HNRNPAB, AADAT, SHMT2, RBBP8, GLS, KRT78, ATP5F1A, ATP5PO, CCDC178, RPS15A, RPS20, CXorf38, RPGRIP1, HSPA9, HSP90AA1, RPL38, DCXR, TRAF4, DHPS, PLCXD2, JUP, MTHFD1L, VCP, HNRNPM, KRT13, MRPL16, MANF, KRT10, DBT, RPS25, VWA8, PYCR1, HECTD1, RPS2, MAPK3, LTBP2, LTN1, SLC25A3, MRPS17, FHL1, RPLP2, OAT, KIF5B, RPL11, PPP4C, EDF1, TUFM, GALNT12, RPL21, H2AC12, TUBB, RUVBL2, MCCC2, EIF5A, IDH3G, ZFYVE26, PCDHB3, MMP8, SNRPC, DHX30, MYO15A, MYH10, NR3C2, RPL27, KRT14, C1QBP, H2BC12, LMX1A, CAD, HSP90AB1, KRT16, PRDX1, C5orf22, HSPA5, ASPSCR1, PHGDH, KRT9, PYCR2, GLUD1, PPP1R35, DSC1, GPX4, KRT1, BAG6, RACK1, HSPA8, TRIM28, AGK, RPS13, HSPH1, HDHD5, RPL17, NCBP2AS2, CCDC18, RPS16, PC, KRT3, GOLGB1, BAHD1, MAPK1, KRT5, ANKRD24, CDK1, HSPD1, NPM1, DDB1, RNH1, CCDC78, PLAA, CROCC, TUBA4A, ATP5F1B, ENO1, UBC, HADHA, MRPL47, RPS23, ITGB1, TPR, PCCA, RPS3, PFKP, ACACA, RAN, HNRNPA2B1, CYC1, ACTC1, SNRPB, IRS4, KNSTRN, ZC3H14, FKBP3, RPS18, HNRNPD, ZFP69B, MRPS22, BFSP1, TAB1, DARS2, ACTB, TRIM56, SLC25A11, SLC25A6, GAPDH, TUBB4A, SLC25A5, RPL5, RPS10, KRT84, CDIPT, MCM7, SSR1, RPS26, MCCC1, H4C1, ATP5MK, KRT2, HSPA1A, RPL9, ZNF814, EEF1A1, ALB, SLC25A10, KRT6A, GFM2, ALDH18A1, DCTD
